Paper: PMC6467367 (part 2 of 3)
Source: Rummagene, which extracts columns of genes from supplementary tables. Genes are given as human symbols even where the study used another organism, and not in the table's order.

Column: pgen.1007739.s040.xls-Table_S18-Unnamed_1
Caption: our analyses of Per90 using MetaXcan whole blood analysis (p = 4.5 × 10−4, **S18 Table**)  MetaXcan gene-level results for skeletal muscle in European-Americans.Lead results (p < 0.05) are shown. Note that Ensembl IDs obtained from MetaXcan are occasionally unavailable.(XLS)  Click here for additional data file
Genes (812): A3GALT2 AAMDC AARSD1 ABCB4 ABCB8 ABCC1 ABCC3 ABHD16B ABHD18 ABHD4 ABHD8 ABITRAM ACBD4 ACO2 ACP2 ACP6 ACSM5 ACTG2 ACTN4 ACYP2 ADAD2 ADAM11 ADAM9 ADAMTS15 ADAMTS16 ADAMTS17 ADCK1 ADGRF4 ADI1 AEBP1 AK4 AKIRIN2 ALDH8A1 ALOX12 AMH AMMECR1L AMN1 AMPD3 ANAPC13 ANGEL1 ANKRD12 ANKRD16 ANKRD27 ANKRD39 ANKRD44 ANO1 ANO5 ANO7 AP2B1 AP4B1 AP5B1 APLF APLP2 APOL4 APRT ARFGAP1 ARHGAP15 ARHGEF37 ARL1 ARL16 ARL17B ARLN ARPC5 ARPIN ARRDC1 ARRDC2 ARSB ARV1 ASB8 ASCC2 ASCL5 ATG10 ATG9A ATM ATP11A ATP2B1 ATP5MC1 ATP6V1A ATP9A BAG3 BAG4 BAMBI BBIP1 BCAM BCL3 BCL9L BDH2 BLCAP BLTP3A BLZF1 BMPR1A BRD3 BRD9 BRICD5 BRINP1 BTBD1 BTN3A2 BTNL3 C14orf180 C16orf96 C1QTNF9 C1orf216 C1orf50 C3orf18 C4A C5orf22 C6orf58 CABLES2 CACNA2D4 CACUL1 CAPN15 CAPN9 CARHSP1 CASP8 CCDC102A CCDC3 CCDC57 CCDC93 CCHCR1 CCNG2 CCZ1B CD207 CD48 CDADC1 CDCP1 CDH16 CDKN2D CDRT15 CELF2 CEND1 CENPF CENPX CEP164 CEP57 CEP63 CFAP126 CFAP68 CFAP97 CHID1 CHLSN CHMP2B CHMP5 CHRNB1 CHRNE CHST5 CIB2 CIMAP1C CIMAP3 CISD1 CLEC4F CLEC4G CLK4 CLPTM1 CLU CNNM4 CNTF CNTNAP3B COA6 COBL COL28A1 COQ10A COX4I2 COX7A1 COX8A COXFA4L2 CPED1 CPLANE1 CREB3 CRIPT CROCC CSRP1 CSTB CTRC CTU1 CUL5 CWF19L1 CXCR6 CYB5A CYB5D2 CYRIB CYTH1 CYTH4 D2HGDH DAPK1 DAPK2 DARS2 DBF4B DBI DCPH1 DCXR DDAH1 DDRGK1 DDX25 DDX31 DDX42 DEDD DEFB124 DGKB DHRS1 DHRS4 DHX58 DIS3L DLG2 DMBT1 DNPH1 DOCK3 DOCK5 DOHH DONSON DPY30 DPYD DRC3 DROSHA DUS3L DYNC1I1 ECD EDRF1 EEF1AKMT3 EFCAB14 EFCC1 EIF1 EIF2S2 EIF3I EIF4EBP2 EIF5A ELF2 ELMOD1 ELP1 ENDOG ENGASE ENO1 ENOPH1 ENPP1 ERP44 ESPNL ETV7 EXOC3 F5 FABP2 FAF1 FAHD2B FAIM FAM107B FAM114A1 FAM181B FAM194C FAM220A FAM228B FAM43B FAM53A FANCA FASN FBLN2 FBN3 FBP2 FBXO41 FBXO42 FBXW7 FCER1G FERMT1 FILIP1 FKBPL FKRP FLCN FMN1 FNDC1 FNDC3A FOXD4 FOXRED2 FTSJ3 FUBP3 FUCA2 FXYD5 FYCO1 FZR1 GALNT15 GBP1 GCFC2 GCLC GDF9 GID8 GIMAP7 GIMAP8 GKN1 GLB1L GLDC GM2A GMCL1 GNL3 GNPAT GOLGA8Q GON7 GORAB GPANK1 GPATCH4 GPR17 GPS1 GPT2 GRK3 GRK7 GRM2 GRPEL1 GTF2F1 GTF3C4 GTPBP3 GTPBP4 H1-7 H2BC5 HAGH HDAC10 HDLBP HEMK1 HEMK2 HGH1 HIBCH HLA-DPB1 HLA-DRB5 HLA-F HMBS HMGB1 HNRNPAB HOXA9 HPD HSBP1L1 HSD17B12 HTATIP2 HYI IER3IP1 IFIT5 IGF1R IGFBP7 IKZF4 IL15 IL18R1 IL20RB IL5 IMPA1 IMPA2 INTS9 IQCE IRX1 ITGB8 ITIH4 JUND KALRN KANSL3 KCNK6 KDM4B KEL KHSRP KLF3 KLHL24 KLHL7 KLK4 KMT5A KRI1 LAMTOR4 LAPTM5 LARGE2 LBP LCN6 LEMD3 LGALS8 LIAT1 LIN52 LONP1 LONRF1 LPCAT3 LRFN4 LRIT3 LRMDA LRPPRC LRRC59 LRRC74B LRRC8D LRRN4 LSM6 LST1 LTN1 LURAP1 LY6G5B LY6G5C LYRM4 LYRM7 LYSMD4 LYZ M6PR MAFB MAP4K3 MAP4K5 MAPK10 MAPRE3 MARCHF5 MAS1L MAST4 MCHR1 MCU MDH2 ME2 MED17 MEI1 MELTF METAP1D METTL16 METTL21C METTL4 METTL6 MFF MICOS13 MIF MIX23 MMRN1 MOB3B MORN1 MPEG1 MPHOSPH6 MPP7 MPV17L MPV17L2 MRFAP1L1 MRGBP MRPL20 MRPL34 MRPL37 MRPL39 MRPS26 MRPS33 MSH3 MSRA MT1A MT1G MTFP1 MTFR2 MTMR10 MVD MX2 MYBPC2 MYO15B MYO6 MYO7B MYOC NAAA NAF1 NAGK NANOS1 NAV3 NCAM1 NCK2 NDE1 NDNF NDUFA2 NDUFAF4 NDUFS5 NEK4 NKAPD1 NLRC4 NMB NOL6 NOS1AP NOTUM NOVA2 NPDC1 NPIPA2 NPR3 NPTX1 NR3C1 NTN5 NUCKS1 NUDCD3 NUDT13 NUF2 NUP88 OCEL1 OLFML3 OPN3 OR13J1 OSCAR P2RY13 PABPC1 PABPC1L PAIP2B PANX2 PBRM1 PCK2 PDLIM4 PDZRN3 PEG10 PELO PEPD PEX5 PEX7 PGA5 PGM5 PHLPP2 PIAS1 PIGC PIGK PIKFYVE PINK1 PITPNM1 PLAC9 PLD6 PLEKHN1 PLK1 PLTP PLXNA4 PM20D1 PMM2 PNKP PNLDC1 PNRC2 POLR1A POLR2H POMC POPDC2 POU1F1 POU4F1 PPAT PPIL2 PPP1R14B PPP1R1C PPP6R2 PRCP PRIM1 PRKAA1 PRKCH PROSER2 PRPF38A PRPF6 PRPH2 PRR4 PRR5L PRRC2C PRRT4 PRSS23 PRSS35 PRSS56 PRTG PSMC5 PSMD5 PTGR1 PTGR2 PTP4A2 PXDNL PXYLP1 QPRT RAB5C RAD1 RADIL RAPGEFL1 RASGRP2 RASSF1 RASSF8 RBM12 RBM7 RCN1 REEP6 RELT REST RGCC RGP1 RGS18 RNF151 RNF40 RNF41 RNF5 RNPEP ROCK2 RPL8 RPN2 RPS16 RPS5 RPS6KB1 RRAD RSL24D1 RTP4 S1PR1 SAMD11 SAR1B SAXO6 SCIMP SCPEP1 SDK1 SDR39U1 SEC22A SEMA4B SERINC3 SERPINA1 SERPINA3 SERPINA5 SERPINF1 SERPINF2 SERTAD2 SESTD1 SETD6 SF3B1 SFI1 SFXN4 SGCA SGMS1 SHC4 SHMT1 SIRT6 SLBP SLC15A2 SLC16A3 SLC22A4 SLC22A5 SLC25A19 SLC25A29 SLC25A37 SLC25A39 SLC35D2 SLC37A2 SLC39A13 SLC39A7 SLC4A7 SLC8A2 SLC9A3 SLFN5 SMAD9 SMAP1 SMARCD2 SMIM19 SND1 SNRNP27 SNRPC SNX21 SNX31 SOCS1 SPDL1 SPEM2 SPINDOC SPINK7 SPIRE2 SPOCK3 SRA1 SREBF1 SRGAP3 SRL SRP14 SRP72 SSU72 ST14 ST3GAL5 STAG3 STARD10 STARD4 STAT3 STEAP2 STIM2 STIMATE STING1 STK32A STMN4 STX2 SUCLG2 SULT1A1 SURF1 SURF2 SURF4 SVBP SYNJ2 SYNM SYPL2 SYT6 TACC3 TAF1C TAS2R19 TAS2R5 TBC1D2B TBCA TBK1 TBX2 TECRL TEP1 TEX264 TGFB1 TGM1 TGM2 THOC3 THUMPD3 TIGAR TLCD1 TM2D2 TM4SF19 TMA16 TMEM129 TMEM134 TMEM167B TMEM176B TMEM182 TMEM230 TMEM258 TMEM268 TMEM38A TMEM45A TMEM71 TMEM98 TNFRSF10B TNFRSF10D TNPO2 TOM1L2 TOMM7 TPM2 TRAF1 TRAPPC2L TRERF1 TRIB3 TRIM24 TRIM5 TRIM62 TRIM73 TRMT10B TRMT6 TRMT61B TRNAU1AP TRNP1 TRPM2 TRPS1 TRPT1 TSC2 TSEN34 TSFM TSPAN33 TTC27 TTLL12 TTYH3 TUBG2 TUFT1 TYROBP UBA3 UBA6 UBAP1 UBE2K UBXN7 UMAD1 UNC119B URI1 UROD USP31 USP47 USP6 VAPB VAX2 VDAC2 VPS11 VPS13A VPS16 VPS51 VSIG10L WARS2 WASF3 WASHC2C WASHC4 WDR11 WDR18 WDR37 WDR4 WDR41 WDR55 WIPI1 WNK1 WNT9A XIRP2 XPNPEP3 XRCC2 XYLT1 YARS2 YOD1 YTHDF2 ZBTB25 ZDHHC11B ZDHHC18 ZDHHC6 ZEB1 ZNF155 ZNF180 ZNF211 ZNF214 ZNF215 ZNF232 ZNF24 ZNF248 ZNF273 ZNF276 ZNF318 ZNF324 ZNF362 ZNF429 ZNF43 ZNF439 ZNF493 ZNF517 ZNF525 ZNF592 ZNF607 ZNF625 ZNF644 ZNF691 ZNF697 ZNF708 ZNF714 ZNF738 ZNF800 ZNF813 ZNF816 ZNF83 ZNF90 ZSCAN21 ZSWIM1 ZZEF1

Column: pgen.1007739.s040.xls-Table_S18-Unnamed_2
Genes (827): A3GALT2 AAMDC AARSD1 ABCB4 ABCB8 ABCC1 ABCC3 ABHD16B ABHD18 ABHD4 ABHD8 ABITRAM ACBD4 ACO2 ACP2 ACP6 ACSM5 ACTG2 ACTN4 ACYP2 ADAD2 ADAM11 ADAM9 ADAMTS15 ADAMTS16 ADAMTS17 ADCK1 ADGRF4 ADI1 AEBP1 AK4 AKIRIN2 ALDH8A1 ALOX12 AMH AMMECR1L AMN1 AMPD3 ANAPC13 ANGEL1 ANKRD12 ANKRD16 ANKRD27 ANKRD39 ANKRD44 ANO1 ANO5 ANO7 AP2B1 AP4B1 AP5B1 APLF APLP2 APOL4 APRT ARFGAP1 ARHGAP15 ARHGEF37 ARL1 ARL16 ARL17B ARLN ARPC5 ARRDC1 ARRDC2 ARSB ARV1 ASB8 ASCC2 ASCL5 ATG10 ATG9A ATM ATP11A ATP2B1 ATP5MC1 ATP6V1A ATP9A BAG3 BAG4 BAMBI BBIP1 BCAM BCL3 BCL9L BDH2 BLCAP BLTP3A BLZF1 BMPR1A BRD3 BRD9 BRICD5 BRINP1 BTBD1 BTN3A2 BTNL3 C14orf180 C16orf96 C1QTNF9 C1orf216 C1orf50 C3orf18 C4A C5orf22 C6orf58 CABLES2 CACNA2D4 CACUL1 CAPN15 CAPN9 CARHSP1 CASP8 CCDC102A CCDC163 CCDC3 CCDC57 CCDC93 CCHCR1 CCL14 CCNG2 CCZ1B CD207 CD48 CDADC1 CDCP1 CDH16 CDKN2D CDRT15 CELF2 CEND1 CENPF CEP164 CEP57 CEP63 CFAP126 CFAP68 CFAP97 CHID1 CHLSN CHMP2B CHMP5 CHRNB1 CHRNE CHST5 CIB2 CIMAP1C CIMAP3 CISD1 CLEC4F CLEC4G CLK4 CLPTM1 CLU CNNM4 CNTF CNTNAP3B COA6 COBL COL28A1 COQ10A COX4I2 COX7A1 COX8A COXFA4L2 CPED1 CPLANE1 CREB3 CRIPT CROCC CSRP1 CSTB CTRC CTU1 CUL5 CWF19L1 CXCR6 CYB5A CYB5D2 CYRIB CYTH1 CYTH4 D2HGDH DAPK1 DAPK2 DARS2 DBF4B DBI DCPH1 DCXR DDAH1 DDRGK1 DDX25 DDX31 DDX42 DEDD DEFB124 DGKB DHRS1 DHRS11 DHRS4 DHX58 DIS3L DLG2 DMBT1 DNPH1 DOCK3 DOCK5 DOHH DONSON DPY30 DPYD DRC3 DROSHA DUS3L DUSP14 DYNC1I1 ECD EDRF1 EEF1AKMT3 EFCAB14 EFCC1 EIF1 EIF2S2 EIF3I EIF4EBP2 EIF5A ELF2 ELMOD1 ELP1 ENDOG ENGASE ENO1 ENOPH1 ENPP1 ERP44 ESPNL ETV7 EXOC3 F5 FABP2 FAF1 FAHD2B FAIM FAM107B FAM114A1 FAM181B FAM194C FAM220A FAM228B FAM43B FAM53A FANCA FASN FBLN2 FBN3 FBP2 FBXO41 FBXO42 FBXW7 FCER1G FERMT1 FILIP1 FKBPL FKRP FLCN FMN1 FNDC1 FNDC3A FOXD4 FOXRED2 FTSJ3 FUBP3 FUCA2 FXYD5 FYCO1 FZR1 GALNT15 GBP1 GCFC2 GCLC GDF9 GGNBP2 GID8 GIMAP7 GIMAP8 GKN1 GLB1L GLDC GM2A GMCL1 GNL3 GNPAT GOLGA8Q GON7 GORAB GPANK1 GPATCH4 GPR17 GPS1 GPT2 GRK3 GRK7 GRM2 GRPEL1 GTF2F1 GTF3C4 GTPBP3 GTPBP4 H1-7 H2AC18 H2BC5 HAGH HDAC10 HDLBP HEMK1 HEMK2 HGH1 HIBCH HLA-DPB1 HLA-DRB5 HLA-F HMBS HMGB1 HNRNPAB HOMEZ HOXA9 HPD HSBP1L1 HSD17B12 HTATIP2 HYI IER3IP1 IFIT5 IGF1R IGFBP7 IKZF4 IL15 IL18R1 IL20RB IL5 IMPA1 IMPA2 INTS9 IQCE IRX1 ITGB8 ITIH4 JUND KALRN KANSL3 KCNK6 KDM4B KEL KHSRP KLF3 KLHL23 KLHL24 KLHL7 KLK4 KMT5A KRI1 LAMTOR4 LAPTM5 LARGE2 LBP LCN6 LEMD3 LGALS8 LIAT1 LIN52 LONP1 LONRF1 LPCAT3 LRFN4 LRIT3 LRMDA LRPPRC LRRC59 LRRC8D LRRN4 LSM6 LST1 LTN1 LURAP1 LY6G5B LY6G5C LYRM4 LYRM7 LYSMD4 LYZ M6PR MAFB MAP4K3 MAP4K5 MAPK10 MAPRE3 MARCHF3 MAS1L MAST4 MCHR1 MCU MDH2 ME2 MED17 MEI1 MELTF METAP1D METTL16 METTL21C METTL4 METTL6 MFF MICOS13 MIF MIX23 MMRN1 MOB3B MORN1 MPEG1 MPHOSPH6 MPP7 MPV17L MPV17L2 MRC1 MRFAP1L1 MRGBP MRPL20 MRPL34 MRPL37 MRPL39 MRPS26 MRPS33 MSH3 MSRA MT1A MT1G MTFP1 MTFR2 MTMR10 MVD MX2 MYBPC2 MYO15B MYO19 MYO6 MYO7B MYOC NAAA NAF1 NAGK NANOS1 NAV3 NCAM1 NCK2 NDE1 NDNF NDUFA2 NDUFAF4 NDUFS5 NEK4 NKAPD1 NLRC4 NMB NOL6 NOS1AP NOTUM NOVA2 NPDC1 NPIPA2 NPR3 NPTX1 NR3C1 NTN5 NUCKS1 NUDCD3 NUDT13 NUF2 NUP88 OCEL1 OLFML3 OPN3 OR13J1 OSCAR P2RY13 PABPC1 PABPC1L PAIP2B PANX2 PBRM1 PCK2 PDLIM4 PDZRN3 PEG10 PELO PEPD PEX5 PEX7 PGA5 PGM5 PHLPP2 PIAS1 PIGC PIGK PIGW PIKFYVE PINK1 PITPNM1 PLAC9 PLD6 PLEKHN1 PLK1 PLTP PLXNA4 PM20D1 PMM2 PNKP PNLDC1 PNRC2 POLR1A POLR2H POM121C POMC POPDC2 POU1F1 POU4F1 PPAT PPIL2 PPP1R14B PPP1R1C PPP4R3B PPP6R2 PRAG1 PRCP PRIM1 PRKAA1 PRKCH PROSER2 PRPF38A PRPF6 PRPH2 PRR4 PRR5L PRRC2C PRRT4 PRSS23 PRSS35 PRSS56 PRTG PSMC5 PSMD5 PTGR1 PTGR2 PTP4A2 PXDNL PXYLP1 QPRT RAB5C RAD1 RADIL RAPGEFL1 RASGRP2 RASL10B RASSF1 RASSF8 RBM12 RBM7 RCN1 REEP6 RELT REST RGCC RGP1 RGS18 RNF151 RNF40 RNF41 RNF5 RNPEP ROCK2 RPL8 RPN2 RPS16 RPS5 RPS6KB1 RRAD RSL24D1 RTP4 S1PR1 SAMD11 SAR1B SAXO6 SCIMP SCPEP1 SCRT1 SDK1 SDR39U1 SEC22A SEMA4B SERINC3 SERPINA1 SERPINA3 SERPINA5 SERPINF1 SERPINF2 SERTAD2 SESTD1 SETD6 SF3B1 SFI1 SFXN4 SGCA SGMS1 SHC4 SHMT1 SIRT6 SLBP SLC15A2 SLC16A3 SLC22A4 SLC22A5 SLC25A19 SLC25A29 SLC25A37 SLC25A39 SLC35D2 SLC37A2 SLC39A13 SLC39A7 SLC4A7 SLC8A2 SLC9A3 SLFN5 SMAD9 SMAP1 SMARCD2 SMIM19 SND1 SNRNP27 SNRPC SNX21 SNX31 SOCS1 SPDL1 SPEM2 SPINDOC SPINK7 SPIRE2 SPOCK3 SRA1 SREBF1 SRGAP3 SRL SRP14 SRP72 SSU72 ST14 ST3GAL5 STAG3 STARD10 STARD4 STAT3 STEAP2 STIM2 STIMATE STING1 STK32A STMN4 STX2 SUCLG2 SULT1A1 SURF1 SURF2 SURF4 SVBP SYNJ2 SYNM SYPL2 SYT6 TACC3 TADA2A TAF1C TAS2R19 TAS2R5 TBC1D2B TBC1D3F TBCA TBK1 TBX2 TECRL TEP1 TEX264 TGFB1 TGM1 TGM2 THOC3 THUMPD3 TIGAR TLCD1 TM2D2 TM4SF19 TMA16 TMEM129 TMEM134 TMEM167B TMEM176B TMEM182 TMEM230 TMEM258 TMEM268 TMEM38A TMEM45A TMEM71 TMEM98 TNFRSF10B TNFRSF10D TNPO2 TOM1L2 TOMM7 TPM2 TRAF1 TRAPPC2L TRERF1 TRIB3 TRIM24 TRIM5 TRIM62 TRIM73 TRMT10B TRMT6 TRMT61B TRNAU1AP TRNP1 TRPM2 TRPS1 TRPT1 TSC2 TSEN34 TSFM TSPAN33 TTC27 TTLL12 TTYH3 TUBG2 TUFT1 TYROBP UBA3 UBA6 UBAP1 UBE2K UBXN7 UMAD1 UNC119B URI1 UROD USP31 USP47 USP6 VAPB VAX2 VDAC2 VPS11 VPS13A VPS16 VPS51 VSIG10L WARS2 WASF3 WASHC2C WASHC4 WDR11 WDR18 WDR37 WDR4 WDR41 WDR55 WIPI1 WNK1 WNT9A XIRP2 XPNPEP3 XRCC2 XYLT1 YARS2 YOD1 YTHDF2 ZBTB25 ZDHHC11B ZDHHC18 ZDHHC6 ZEB1 ZNF155 ZNF180 ZNF211 ZNF214 ZNF215 ZNF232 ZNF24 ZNF248 ZNF273 ZNF276 ZNF318 ZNF324 ZNF362 ZNF429 ZNF43 ZNF439 ZNF493 ZNF517 ZNF525 ZNF592 ZNF607 ZNF625 ZNF644 ZNF691 ZNF697 ZNF708 ZNF714 ZNF738 ZNF800 ZNF813 ZNF816 ZNF83 ZNF90 ZSCAN21 ZSWIM1 ZZEF1

Column: pgen.1007739.s038.xls-Table_S16-Unnamed_1
Caption: MetaXcan gene-level results for liver in European-Americans.Lead results (p < 0.05) are shown. Note that Ensembl IDs obtained from MetaXcan are occasionally unavailable.(XLS)  Click here for additional data file
Genes (258): ABCB9 ACKR3 ACSM1 ADAM11 AFP AGPAT1 ALLC ANAPC13 ANGPTL2 ANO5 ANXA10 AP1S1 AP2A1 AP3D1 APOL5 ARFGAP2 ARHGAP10 ARHGEF37 ARID5A ARL16 ARPC5 ARSB AS3MT ASB2 ATG10 ATG3 BAG4 BCL7A BEND5 BMAL2 BSG C1orf226 C8orf58 CAPN12 CARS1 CBX5 CCDC134 CCDC159 CCHCR1 CCT2 CD300A CDRT15 CEP55 CIB2 CLCC1 CLIC1 COX7A1 CPE CRISP3 CROCC CWF19L1 CWH43 CXCL1 CXCL6 CYP2C18 CYP2C8 CYP2S1 CYP51A1 DBF4B DBH DCAKD DCTN5 DDAH1 DDR1 DDX31 DHRS2 DHX38 DIO3 DIS3L DNAAF8 DPYSL4 DRC5 DRC8 DROSHA DUS3L ECI2 ECRG4 EIF2AK4 EIF3H ELMOD3 ENKUR ENPP7 EPS8L1 EVI5L FAM163B FCRLA FLCN FLII FTSJ3 FUT4 GADD45GIP1 GAL3ST2 GLMP GMFG GNB2 GPRIN3 GSTM2 H2BC18 HIBCH HLA-A HLA-DPB1 HLA-G HMBS HMMR HOOK1 HOOK2 HS3ST3B1 ICA1 ICAM3 ICAM5 IMPACT KIAA0319L KRT16 LARP4B LETM1 LGALS9C LIAT1 LIMD1 LIPF LRRC56 LRRD1 LSG1 LURAP1 LZTS1 MACROH2A1 MADCAM1 MAP3K4 MDN1 MED15 MEI1 MEPCE MICB MIF MLST8 MMACHC MOGAT2 MPHOSPH6 MYO15B N4BP2L1 NCAPG2 NDUFS5 NMB NPR2 NPTXR NPY5R NRIP1 NUAK1 NUFIP2 NUP54 OCEL1 OIP5 OR7D2 PACSIN3 PARD3 PCDHB6 PCSK9 PDGFA PDIA5 PHAX PIAS2 PIGO PLA1A PLA2G2A PLAAT3 PM20D1 PML PMVK PNMA8B POLR1B POLR2J2 PPP1R27 PRDX6 PRKAB1 PRSS35 PSMD5 QPRT RASA3 RASSF1 RNF157 RNFT1 RPL8 RPS27 RUSC2 SATB1 SCHIP1 SERPINB3 SGCA SLC17A4 SLC1A4 SLC6A19 SLC9A3 SLIT2 SMIM24 SMIM29 SNIP1 SNX11 SNX2 SP5 SPRR3 STARD10 STARD5 STK39 SULT1C2 SVBP SYCE3 SYNE2 TAF1C TAMM41 TAS2R31 TBC1D31 TBKBP1 TC2N TCF3 TEX261 TGDS TGFB1 THUMPD3 TICAM2 TIMM9 TLE5 TMC4 TMCO4 TMEM139 TMEM176A TMEM176B TMEM37 TMTC2 TOMM7 TPM2 TPRA1 TRAPPC11 TRIM31 TRIP4 TTC7A TUBB1 TYK2 UBE2E2 UBE2O VAPB VARS2 VWA8 WARS2 WDR11 WRN YPEL1 ZBTB12 ZBTB18 ZDHHC6 ZNF140 ZNF211 ZNF34 ZNF347 ZNF493 ZNF550 ZNF660 ZNF692 ZNF708 ZNF773

Column: pgen.1007739.s038.xls-Table_S16-Unnamed_2
Genes (264): ABCB9 ACKR3 ACSM1 ACTL10 ADAM11 AFP AGPAT1 ALLC ANAPC13 ANGPTL2 ANO5 ANXA10 AP1S1 AP2A1 AP3D1 APOL5 ARFGAP2 ARHGAP10 ARHGEF37 ARID5A ARL16 ARPC5 ARSB AS3MT ASB2 ATG10 ATG3 BAG4 BCL7A BEND5 BMAL2 BSG C1orf226 C8orf58 CAPN12 CARS1 CBX5 CCDC134 CCDC159 CCDC163 CCHCR1 CCL4 CCT2 CD300A CDRT15 CEP55 CIB2 CLCC1 CLIC1 COX7A1 CPE CRISP3 CROCC CWF19L1 CWH43 CXCL1 CXCL6 CYP2C18 CYP2C8 CYP2S1 CYP51A1 DBF4B DBH DCAKD DCTN5 DDAH1 DDR1 DDX31 DHRS2 DHX38 DIO3 DIS3L DNAAF8 DPYSL4 DRC5 DRC8 DROSHA DUS3L ECI2 ECRG4 EIF2AK4 EIF3H ELMOD3 ENKUR ENPP7 EPS8L1 EVI5L FAM163B FCRLA FLCN FLII FTSJ3 FUT4 GADD45GIP1 GAL3ST2 GLMP GMFG GNB2 GPRIN3 GSTM2 H2BC18 HIBCH HLA-A HLA-DPB1 HLA-G HMBS HMMR HOOK1 HOOK2 HS3ST3B1 ICA1 ICAM3 ICAM5 IMPACT IQCJ-SCHIP1 KIAA0319L KRT16 LARP4B LETM1 LGALS9C LIAT1 LIMD1 LIPF LRRC56 LRRD1 LSG1 LURAP1 LZTS1 MACROH2A1 MADCAM1 MAP3K4 MDN1 MED15 MEI1 MEPCE MICB MIF MLST8 MMACHC MOGAT2 MPHOSPH6 MYO15B N4BP2L1 NCAPG2 NDUFS5 NMB NPEPL1 NPR2 NPTXR NPY5R NRIP1 NUAK1 NUFIP2 NUP54 OCEL1 OIP5 OR7D2 PACSIN3 PARD3 PCDHB6 PCSK9 PDGFA PDIA5 PHAX PIAS2 PIGO PLA1A PLA2G2A PLAAT3 PM20D1 PML PMVK PNMA8B POLR1B POLR2J2 POM121C PPP1R27 PRDX6 PRKAB1 PRSS35 PSMD5 QPRT RASA3 RASSF1 RNF157 RNFT1 RPL8 RPS27 RUSC2 SATB1 SCHIP1 SERPINB3 SGCA SLC17A4 SLC1A4 SLC6A19 SLC9A3 SLIT2 SMIM24 SMIM29 SNIP1 SNX11 SNX2 SP5 SPRR3 STARD10 STARD5 STK39 SULT1C2 SVBP SYCE3 SYNE2 TAF1C TAMM41 TAS2R31 TBC1D31 TBKBP1 TC2N TCF3 TEX261 TGDS TGFB1 THUMPD3 TICAM2 TIMM9 TLE5 TMC4 TMCO4 TMEM139 TMEM176A TMEM176B TMEM37 TMTC2 TOMM7 TPM2 TPRA1 TRAPPC11 TRIM31 TRIP4 TTC7A TUBB1 TYK2 UBE2E2 UBE2O VAPB VARS2 VWA8 WARS2 WDR11 WRN YPEL1 ZBTB12 ZBTB18 ZDHHC6 ZNF140 ZNF211 ZNF34 ZNF347 ZNF493 ZNF550 ZNF660 ZNF692 ZNF708 ZNF773

Column: pgen.1007739.s035.xls-Table_S13-Unnamed_1
Caption: **S13**  MetaXcan gene-level results for subcutaneous adipose tissue in European-Americans.Lead results (p < 0.05) are shown. Note that Ensembl IDs obtained from MetaXcan are occasionally unavailable.(XLS)  Click here for additional data file
Genes (801): A3GALT2 AAAS ABCC3 ABCC8 ABCD4 ABHD11 ABHD8 ABR ABRACL ABT1 ACAP1 ACBD5 ACOX3 ACSM1 ACTN4 ACTR1B ADAM11 ADAM20 ADAMTS9 ADCY3 ADCY4 ADGRE2 ADH6 ADIPOQ ADRA1D AEBP1 AFDN AFF3 AGTPBP1 AHCTF1 AKR1C2 ALAD ALDH8A1 ALG6 ALKBH4 ALPK3 AMH ANAPC13 ANAPC7 ANK1 ANKH ANKRD27 ANKRD28 ANO5 ANTKMT ANXA4 AP1G2 APAF1 APCDD1L APOB APOL1 APOL4 ARCN1 ARHGAP15 ARHGAP17 ARHGAP24 ARHGAP29 ARHGAP9 ARHGEF33 ARL16 ARL17B ARLN ARMC1 ARPC2 ARPC5 ARV1 ASPDH ASTL ASXL1 ATAD1 ATF6 ATG10 ATP10A ATP2C1 ATP5PD ATP6V1D AZIN2 B4GALT3 BAIAP3 BANK1 BATF BBIP1 BEGAIN BLCAP BLMH BLOC1S2 BLTP3A BMP1 BMP4 BPGM BRD8 BRF2 BTAF1 BTC BTNL3 BTNL8 BTNL9 C17orf107 C18orf32 C19orf33 C1GALT1 C1QTNF9 C1orf216 C1orf226 C21orf58 C4A C4BPA C5 C5orf22 C9orf152 CAB39L CACNA2D1 CACNG6 CALML4 CAMK1 CAMK1D CAPN14 CARD6 CASC3 CBL CBX1 CCDC102A CCDC127 CCDC167 CCDC170 CCDC190 CCDC57 CCDC91 CCDC97 CCL20 CCL22 CD207 CD63 CDC14A CDK20 CDK3 CDKN2D CDRT15 CEACAM19 CENPC CENPX CEP290 CEP44 CER1 CERK CERS4 CFI CHAMP1 CHCHD2 CHMP1B CHRNE CHTF18 CIAPIN1 CIBAR2 CLCNKA CLDN23 CLEC14A CLEC2L CLEC4D CLEC4F CLEC4G CLK4 CNOT6L COA6 COL23A1 COL6A1 COL7A1 COL8A1 COPG2 COX4I2 CPEB1 CPQ CPVL CREBZF CRELD1 CRELD2 CRIPT CRISPLD2 CRTAP CRTC2 CRYBG3 CTSB CWF19L1 CXCL8 CYB5D2 CYP21A2 CYP27A1 CYP27C1 DBF4B DBNDD2 DCSTAMP DDA1 DDRGK1 DDX24 DDX42 DDX5 DDX59 DEF6 DENND11 DESI1 DFFA DHRS1 DHRS4 DHX33 DHX58 DISP1 DNAJB11 DNASE1L3 DNMBP DNPH1 DOCK8 DPY19L2 DPYD DRG2 DROSHA DTX1 DTYMK DUS3L DUSP15 DVL1 DYNC1I1 DYNC2LI1 DYNLL2 EARS2 ECHDC2 EEF1AKMT3 EEIG1 EHMT2 ELP1 EREG ERMARD ERV3-1 ESPNL ETFB ETV1 EXOSC10 FAHD2B FAM149A FAM20B FAM228B FANCA FBLIM1 FBXL12 FBXO39 FBXO6 FCRL6 FCRLA FCRLB FDPS FEM1C FGD2 FGF8 FH FHIP2A FHL3 FKRP FKTN FLACC1 FLAD1 FLCN FLT1 FNDC1 FOXN3 FOXP2 FPGS FTSJ3 FXYD5 GAA GABRA2 GAL3ST4 GALNT1 GANAB GANC GATB GCC2 GDF9 GFUS GIMAP8 GLB1L GLCCI1 GLRX3 GM2A GMCL1 GNA15 GNAQ GNG4 GNL3 GNLY GNPAT GNPTAB GOLGA7B GP1BA GPSM1 GRAMD1B GRID1 GRK5 GRK6 GRM2 GTPBP4 HACL1 HAX1 HCAR3 HERC3 HEXD HGH1 HIBCH HLA-C HLA-DPB1 HLA-DQB2 HLTF HMBS HMOX2 HOOK3 HPCA HPD HPS3 HSBP1L1 HSPA9 HSPG2 HTATIP2 HYI ICAM3 IER3IP1 IFI16 IFIT5 IFITM10 IFNGR1 IFT140 IFT54 IFT74 IK IL18R1 IL20RA IL20RB IL37 IL4 IMMT IMPA1 ING3 ING5 IP6K3 IPCEF1 IRGM ITIH4 ITM2B ITPR3 JAM3 KATNAL2 KCNE3 KIAA0930 KIF3A KLHL12 KLHL7 KLLN KPNA2 KRT72 KRTAP5-10 LAMA4 LANCL2 LARP7 LARS1 LDB2 LGALS8 LIAT1 LIFR LIG1 LIPT2 LONP1 LRCH1 LRPPRC LRRC69 LRRN4 LSG1 LSM14A LSM5 LSM7 LTB4R LTBP3 LTN1 LTO1 LYLDT1 LYRM4 LYSMD4 LZTR1 M6PR MAL2 MAN1A1 MANF MAP2 MAP3K9 MAPK12 MAPKAPK2 MARCHF3 MARS2 MASP2 MATN3 MB21D2 MCRS1 MDH1B MED13 MED17 MFF MGAT1 MGST1 MINAR1 MIOS MLYCD MNT MON1B MORN1 MPHOSPH6 MPPE1 MPZL3 MRGBP MRPL20 MRPL3 MRPL34 MRPL43 MRPL48 MT1A MT1G MTBP MTHFSD MYEOV MYL4 MYL5 MYOZ3 NAAA NBN NBPF1 NCAPD3 NCDN NCKAP1 NDE1 NDNF NDST1 NDUFA6 NDUFAF4 NDUFC2 NDUFS5 NEK4 NEXN NFE2L3 NFYA NGEF NID1 NINL NKD2 NLRP1 NMRAL1 NMT2 NOM1 NOS2 NOTCH4 NPIPA2 NPIPA3 NPIPB4 NPR2 NPRL3 NRN1 NT5C2 NTAN1 NTS NUCKS1 NUDCD3 NUDT12 OCEL1 ODF2L OLFML2A OLR1 OPN3 OR7D2 OSBPL5 OSCAR OXA1L OXGR1 P2RY6 P3H2 PA2G4 PAAF1 PACSIN3 PAK1IP1 PANK2 PAQR8 PARD6B PCBD2 PCDHA6 PCDHGA5 PCDHGA7 PCSK4 PDE3A PDE3B PDK2 PDK4 PDLIM4 PEF1 PELO PERP PFDN6 PGGHG PGGT1B PHACTR2 PHF11 PHLPP2 PI4K2A PIAS1 PIK3CD PIKFYVE PINLYP PIP5K1A PLA2G5 PLD6 PLEKHH2 PLTP PM20D1 PNLDC1 POGK POGZ POLR1B POLR2E POLR3A POMC PP2D1 PPA1 PPIL2 PPT1 PRB2 PRCP PRDM2 PRELID3A PRELP PRKAR2A PRKRIP1 PRPH2 PRPSAP1 PRR12 PRRC2A PRTG PSMC5 PSMG1 PSORS1C1 PSORS1C2 PTH2R PTPN14 RAB11B RAB38 RAB5C RBM43 RCN1 RDX RECQL5 RET RFC5 RFX7 RGCC RGS11 RHOBTB1 RHOC RIBC2 RMDN3 RMP64 RNASEH2A RNF14 RNF180 RPAIN RPE RPL13A RPL14 RPL34 RPL8 RPP14 RPP21 RPP25L RPRML RPS7 RRAGD RRAS2 RSAD1 RUVBL2 RYK S100A11 S1PR1 SACK1H SAMM50 SAP30L SAXO1 SAXO6 SCIMP SCPEP1 SDHC SDR42E2 SEC22A SEC24D SERPINF2 SETDB2 SFI1 SFSWAP SGSM1 SGTA SH3RF2 SIRPA SIX2 SKP1 SLC19A2 SLC22A23 SLC22A5 SLC25A17 SLC25A30 SLC25A37 SLC26A5 SLC33A1 SLC35D4 SLC35F4 SLC35F6 SLC39A7 SLC66A1 SLC9A3 SLFN11 SLFN12 SLFN5 SLIRP SMARCD2 SMIM19 SMPD3 SMU1 SNAPC5 SNCB SND1 SNORC SNRK SNRNP27 SNTB1 SNX29 SNX30 SNX31 SPATA45 SPDL1 SPDYE4 SPEF2 SPG11 SPIB SPIRE2 SPTLC3 SRGAP3 SRP14 SRRM5 ST3GAL5 STAM STARD10 STIMATE STING1 STOML1 STRADA STX7 SUPT3H SVBP SYNGR2 SYPL2 TACC3 TAF1C TAF2 TAOK3 TAS2R4 TBC1D12 TBCA TBKBP1 TBX2 TCF19 TCF21 TDRD1 TDRD5 TESC TEX261 TEX264 TFAM TFG TFR2 THAP7 THOC1 THOC7 TIMCC TIMM22 TIPARP TIPRL TM4SF19 TMCC3 TMEFF1 TMEM129 TMEM144 TMEM176A TMEM176B TMEM185B TMEM230 TMEM245 TMEM267 TMEM50A TMEM52 TMEM63B TMEM9B TMPRSS9 TMTC1 TMX2 TMX4 TNFAIP3 TNFRSF10A TNIP2 TNPO2 TOM1L2 TOMM20L TOMM7 TOR2A TOX2 TPM3 TRAF1 TRAP1 TRAT1 TRIB3 TRIM5 TRIM73 TRMT44 TRMT61B TRMU TRPV6 TSFM TSHZ2 TSPAN17 TTC33 TTI1 TUBA1C TUT7 TVP23B TXLNB TXN UBA6 UBE2V1 UBXN7 UGGT1 ULBP1 UMAD1 UNC5CL UNC93B1 UQCC1 UROD USP6 UTP15 VARS2 VASN VCP VDR WARS2 WBP2 WDR11 WDR25 WDR37 WNT10B XPO6 XPOT YES1 YPEL4 ZBTB48 ZDHHC4 ZFHX4 ZFP14 ZFP30 ZGRF1 ZIK1 ZNF112 ZNF155 ZNF211 ZNF235 ZNF248 ZNF317 ZNF333 ZNF33A ZNF417 ZNF429 ZNF439 ZNF454 ZNF527 ZNF529 ZNF550 ZNF573 ZNF585B ZNF615 ZNF664 ZNF677 ZNF7 ZNF70 ZNF714 ZNF773 ZNF778 ZNF790 ZNF793 ZNF83 ZNF843 ZNF846 ZNF891 ZNHIT6 ZSCAN16 ZSWIM1 ZUP1

Column: pgen.1007739.s035.xls-Table_S13-Unnamed_2
Genes (812): A3GALT2 AAAS ABCC3 ABCC8 ABCD4 ABHD11 ABHD8 ABR ABRACL ABT1 ACAP1 ACBD5 ACOX3 ACSM1 ACTL10 ACTN4 ACTR1B ADAM11 ADAM20 ADAMTS9 ADCY3 ADCY4 ADGRE2 ADH6 ADIPOQ ADRA1D AEBP1 AFDN AFF3 AGTPBP1 AHCTF1 AKR1C2 ALAD ALDH8A1 ALG6 ALKBH4 ALPK3 AMH ANAPC13 ANAPC7 ANK1 ANKH ANKRD27 ANKRD28 ANO5 ANTKMT ANXA4 AP1G2 APAF1 APCDD1L APOB APOL1 APOL4 ARCN1 ARHGAP15 ARHGAP17 ARHGAP24 ARHGAP29 ARHGAP9 ARHGEF33 ARL16 ARL17B ARLN ARMC1 ARPC2 ARPC5 ARV1 ASPDH ASTL ASXL1 ATAD1 ATF6 ATG10 ATP10A ATP2C1 ATP5PD ATP6V1D B4GALT3 BAIAP3 BANK1 BATF BBIP1 BEGAIN BLCAP BLMH BLOC1S2 BLTP3A BMP1 BMP4 BOP1 BPGM BRD8 BRF2 BTAF1 BTC BTNL3 BTNL8 BTNL9 C17orf107 C18orf32 C19orf33 C1GALT1 C1QTNF9 C1orf216 C1orf226 C21orf58 C4A C4BPA C5 C5orf22 C9orf152 CAB39L CACNA2D1 CACNG6 CALML4 CAMK1 CAMK1D CAPN14 CARD6 CASC3 CBL CBX1 CCDC102A CCDC127 CCDC163 CCDC167 CCDC170 CCDC190 CCDC57 CCDC91 CCDC97 CCL20 CCL22 CD207 CD63 CDC14A CDK20 CDK3 CDKN2D CDRT15 CEACAM19 CENPC CEP290 CEP44 CER1 CERK CERS4 CFI CHAMP1 CHCHD2 CHMP1B CHRNE CHTF18 CIAPIN1 CIBAR2 CLCNKA CLDN23 CLEC14A CLEC2L CLEC4D CLEC4F CLEC4G CLK4 CNOT6L COA6 COL23A1 COL6A1 COL7A1 COL8A1 COPG2 COX4I2 CPEB1 CPQ CPVL CREBZF CRELD1 CRELD2 CRIPT CRISPLD2 CRTAP CRTC2 CRYBG3 CTSB CWF19L1 CXCL8 CYB5D2 CYFIP1 CYP21A2 CYP27A1 CYP27C1 DBF4B DBNDD2 DCSTAMP DDA1 DDRGK1 DDX24 DDX42 DDX5 DDX59 DEF6 DENND11 DESI1 DFFA DHRS1 DHRS11 DHRS4 DHX33 DHX58 DISP1 DNAJB11 DNASE1L3 DNMBP DNPH1 DOCK8 DPY19L2 DPYD DRG2 DROSHA DTX1 DTYMK DUS3L DUSP14 DUSP15 DVL1 DYNC1I1 DYNC2LI1 DYNLL2 EARS2 ECHDC2 EEF1AKMT3 EEIG1 EHMT2 ELP1 EREG ERMARD ERV3-1 ESPNL ETFB ETV1 EXOSC10 FAHD2B FAM149A FAM20B FAM228B FANCA FBLIM1 FBXL12 FBXO39 FBXO6 FCRL6 FCRLA FCRLB FDPS FEM1C FGD2 FGF8 FH FHIP2A FHL3 FKRP FKTN FLACC1 FLAD1 FLCN FLT1 FNDC1 FOXN3 FOXP2 FPGS FTSJ3 FXYD5 GAA GABRA2 GAL3ST4 GALNT1 GANAB GANC GATB GCC2 GDF9 GFUS GGNBP2 GIMAP8 GLB1L GLCCI1 GLRX3 GM2A GMCL1 GNA15 GNAQ GNG4 GNL3 GNLY GNPAT GNPTAB GOLGA7B GP1BA GPSM1 GRAMD1B GRID1 GRK5 GRK6 GRM2 GTPBP4 HACL1 HAX1 HCAR3 HERC3 HEXD HGH1 HIBCH HLA-C HLA-DPB1 HLA-DQB2 HLTF HMBS HMOX2 HOOK3 HPCA HPD HPS3 HSBP1L1 HSPA9 HSPG2 HTATIP2 HYI ICAM3 IER3IP1 IFI16 IFIT5 IFITM10 IFNGR1 IFT140 IFT54 IFT74 IK IL18R1 IL20RA IL20RB IL37 IL4 IMMT IMPA1 ING3 ING5 IP6K3 IPCEF1 IRGM ITIH4 ITM2B ITPR3 JAM3 KATNAL2 KCNE3 KIAA0930 KIF3A KLHL12 KLHL7 KLLN KPNA2 KRT72 KRTAP5-10 LAMA4 LANCL2 LARP7 LARS1 LDB2 LGALS8 LIAT1 LIFR LIG1 LIPT2 LONP1 LRCH1 LRPPRC LRRC69 LRRN4 LSG1 LSM14A LSM5 LSM7 LTB4R LTBP3 LTN1 LTO1 LYLDT1 LYRM4 LYSMD4 LZTR1 M6PR MAL2 MAN1A1 MANF MAP2 MAP3K9 MAPK12 MAPKAPK2 MARCHF3 MARS2 MASP2 MATN3 MB21D2 MCRS1 MDH1B MED13 MED17 MFF MGAT1 MGST1 MINAR1 MIOS MLYCD MNT MON1B MORN1 MPHOSPH6 MPPE1 MPZL3 MRGBP MRPL20 MRPL3 MRPL34 MRPL43 MRPL48 MT1A MT1G MTBP MTHFSD MYEOV MYL4 MYL5 MYO19 MYOZ3 NAAA NBN NBPF1 NCAPD3 NCDN NCKAP1 NDE1 NDNF NDST1 NDUFA6 NDUFAF4 NDUFC2 NDUFS5 NEK4 NEXN NFE2L3 NFYA NGEF NID1 NINL NKD2 NLRP1 NMRAL1 NMT2 NOM1 NOS2 NOTCH4 NPIPA2 NPIPA3 NPIPB4 NPR2 NPRL3 NRN1 NT5C2 NTAN1 NTS NUCKS1 NUDCD3 NUDT12 OCEL1 ODF2L OLFML2A OLR1 OPN3 OR7D2 OSBPL5 OSCAR OXA1L OXGR1 P2RY6 P3H2 PA2G4 PAAF1 PACSIN3 PAK1IP1 PANK2 PAQR8 PARD6B PCBD2 PCDH20 PCDHA6 PCDHGA5 PCDHGA7 PCSK4 PDE3A PDE3B PDK2 PDK4 PDLIM4 PEF1 PELO PERP PFDN6 PGGHG PGGT1B PHACTR2 PHF11 PHLPP2 PI4K2A PIAS1 PIK3CD PIKFYVE PINLYP PIP5K1A PLA2G5 PLD6 PLEKHH2 PLTP PM20D1 PNLDC1 POGK POGZ POLR1B POLR2E POLR3A POM121C POMC PP2D1 PPA1 PPIL2 PPT1 PRB2 PRCP PRDM2 PRELID3A PRELP PRKAR2A PRKRIP1 PRPH2 PRPSAP1 PRR12 PRRC2A PRTG PSMC5 PSMG1 PSORS1C1 PSORS1C2 PTH2R PTPN14 RAB11B RAB38 RAB5C RASL10B RBM43 RCN1 RDX RECQL5 RET RFC5 RFX7 RGCC RGS11 RHOBTB1 RHOC RIBC2 RMDN3 RMP64 RNASEH2A RNF14 RNF180 RPAIN RPE RPL13A RPL14 RPL34 RPL8 RPP14 RPP21 RPP25L RPRML RPS7 RRAGD RRAS2 RSAD1 RUVBL2 RYK S100A11 S1PR1 SACK1H SAMM50 SAP30L SAXO1 SAXO6 SCIMP SCPEP1 SDHC SDR42E2 SEC22A SEC24D SERPINF2 SETDB2 SFI1 SFSWAP SGSM1 SGTA SH3RF2 SIRPA SIX2 SKP1 SLC19A2 SLC22A23 SLC22A5 SLC25A17 SLC25A30 SLC25A37 SLC26A5 SLC33A1 SLC35D4 SLC35F4 SLC35F6 SLC39A7 SLC66A1 SLC9A3 SLFN11 SLFN12 SLFN5 SLIRP SMARCD2 SMIM19 SMPD3 SMU1 SNAPC5 SNCB SND1 SNORC SNRK SNRNP27 SNTB1 SNX29 SNX30 SNX31 SPATA45 SPDL1 SPDYE4 SPEF2 SPG11 SPIB SPIRE2 SPTLC3 SRGAP3 SRP14 SRRM5 ST3GAL5 STAM STARD10 STIMATE STING1 STOML1 STRADA STX7 SUPT3H SVBP SYNGR2 SYPL2 TACC3 TADA2A TAF1C TAF2 TAOK3 TAS2R4 TBC1D12 TBCA TBKBP1 TBX2 TCF19 TCF21 TDRD1 TDRD5 TESC TEX261 TEX264 TFAM TFG TFR2 THAP7 THOC1 THOC7 TIMCC TIMM22 TIPARP TIPRL TM4SF19 TMCC3 TMEFF1 TMEM129 TMEM144 TMEM176A TMEM176B TMEM185B TMEM230 TMEM236 TMEM245 TMEM267 TMEM50A TMEM52 TMEM63B TMEM9B TMPRSS9 TMTC1 TMX2 TMX4 TNFAIP3 TNFRSF10A TNIP2 TNPO2 TOM1L2 TOMM20L TOMM7 TOR2A TOX2 TPM3 TRAF1 TRAP1 TRAT1 TRIB3 TRIM5 TRIM73 TRMT44 TRMT61B TRMU TRPV6 TSFM TSHZ2 TSPAN17 TTC33 TTI1 TUBA1C TUT7 TVP23B TXLNB TXN UBA6 UBE2V1 UBXN7 UGGT1 ULBP1 UMAD1 UNC5CL UNC93B1 UQCC1 UROD USP6 UTP15 VARS2 VASN VCP VDR WARS2 WBP2 WDR11 WDR25 WDR37 WNT10B XPO6 XPOT YES1 YPEL4 ZBTB48 ZDHHC4 ZFHX4 ZFP14 ZFP30 ZGRF1 ZIK1 ZNF112 ZNF155 ZNF211 ZNF235 ZNF248 ZNF317 ZNF333 ZNF33A ZNF417 ZNF429 ZNF439 ZNF454 ZNF527 ZNF529 ZNF550 ZNF573 ZNF585B ZNF615 ZNF664 ZNF677 ZNF7 ZNF70 ZNF714 ZNF773 ZNF778 ZNF790 ZNF793 ZNF83 ZNF843 ZNF846 ZNF891 ZNHIT6 ZSCAN16 ZSWIM1 ZUP1
